Paper: PMC8407296
Gene lists read by software from the paper's tables and supplementary files (Rummagene). Names were converted to human gene symbols, whatever the organism studied; row order is not kept.

Column: msystems.00392-21-st004.docx-0-Gene
Genes (23): ARL10 CPO CYP7B1 ERCC6 FLRT2 GRIN2B LRTM3 MGAT4C MUC12 MUC5B NOPCHAP1 PANK3 RPS6KA5 SH3TC2 SLC35E3 SMAD2 SNX19 SPRY3 TF TTC7B TTN XKR4 ZBTB37

Column: msystems.00392-21-st002.docx-0-Gene
Genes (22): AHNAK ANKRD26 DYNC1H1 EBF1 ERCC6 GRIN2B KCNK12 KMT2D LRTM3 MUC12 MUC16 MUC19 MUC4 NLGN1 ONECUT2 PEX26 PTCHD4 SMAD2 SNX19 TTC7B TTN ZFAT

Column: msystems.00392-21-st003.docx-0-Gene
Genes (22): AHNAK AHNAK2 ERCC6 FAT3 FCGBP FLG KMT2D MUC12 MUC16 MUC17 MUC19 MUC4 MUC5AC MUC5B NBPF10 NBPF14 NBPF19 NBPF20 SLIT3 SMAD2 SNX19 TTN

Column: msystems.00392-21-st001.docx-0-Unnamed_2
Genes (20): C8orf76 COQ10B EIF2S2 EIF4G2 ERAL1 GAPDH GPAT4 LRPAP1 MRPS27 NBPF14 PIGK POLR2C PSMA2 PSMB1 PSMB4 PSMC6 RAB7A RNF26 TMED10 YIPF3
